Paper: PMC9849141 (part 1 of 4)
Source: Rummagene, which extracts columns of genes from supplementary tables. Genes are given as human symbols even where the study used another organism, and not in the table's order.

Column: 41587_2022_1475_MOESM10_ESM.xlsx-8C_-_Functional_enrichment-Unnamed_10
Caption: two-sided Mann–Whitney U test, Bonferroni correction, from top to bottom: n = 45, 170, 3**8**  GWAS trait associations in significantly targeted HuRI communities by HuSCI and subnetwork of GWAS candidate protein-coding genes and their first neighbors. a, Protein membership in significantly targeted HuRI communities by HuSCI. b, Statistical enrichment of HuSCI host targets in HuRI communities. c, Functional enrichment of significantly targeted HuRI communities by HuSCI. d, GO terms of significantly targeted HuRI communities by majority rule of protein members at 30% threshold. e, GO terms of significantly targeted HuRI communities by majority rule of protein members at 20% threshold. f, GWAS traits associated with significantly targeted communities by HuSCI. g, GWAS traits associated with non-targeted and not significantly targeted communities. h, Metadata for COVID-19 associations of all queried GWAS traits. i, Subnetwork of proteins in COVID-19 critical-illness-associated loci and their direct interactors in HuRI. j, Association of subnetwork proteins in COVID-19 critical-illness-associated loci and their direct interactors in HuRI
Genes (257): AARS2 ABHD16A ACOT7 ADARB1 ADTRP AGR3 ALKBH2 ALOX5AP AMOT ANKRA2 ANKRD11 APOC4 ARL6IP1 ASAP3 ASPH ATP5F1B ATP6AP2 ATP6V1G1 AVP BAD BAG6 BEST1 BGLAP BIRC2 BPIFA1 CARD9 CCDC57 CCL3 CD3D CD40 CDC37 CDIPT CDK2AP1 CDSN CEP72 CERT1 CLEC7A CNIH2 CNTF COG6 COL10A1 COL1A2 CREB3L1 CRLF3 CSNK2B CTNNA3 DAZAP2 DDI1 DDI2 DESI1 DNPH1 DUSP23 EBP ECE2 ECSIT EFEMP1 EHHADH EI24 EIF2AK2 EIF3G ENPP7 ETNK1 EXOSC4 FAM161A FAM171A1 FASTKD5 FFAR2 FRS3 FXR1 FZD7 G3BP1 GAL GDAP1 GEM GMDS GNG13 GOLGA2 GPSM2 GPX7 GSTK1 GTF2I GYPC HAS3 HGS HMBOX1 HOOK2 HOXA1 HPCA HSD17B13 ID1 IER3IP1 IFITM5 IKBKG IKZF3 IL16 INSIG2 IP6K3 IQCB1 ITGAM JAGN1 KANK2 KCNE5 KCTD9 KIFC3 KLHL20 KLHL42 KRT1 KRT75 LAT LATS1 LCN2 LDOC1 LMO2 LMO3 LRRC8E MAD1L1 MCRS1 MFF MID2 MIEF2 MISP MLLT3 MRPL41 MYL12B MYL6 MYL7 MYO1B NAB2 NBL1 NCK2 NDOR1 NDUFAB1 NEK6 NOS3 NPVF NR5A1 NSMF NUDT21 NUP62 NVL OAS1 PACC1 PEX19 PEX3 PIAS2 PIBF1 PICK1 PIGP PKN1 PKP2 PLAAT2 PLAAT3 PMEPA1 PNLIPRP1 POLR3F PPARA PPIH PPIL1 PRICKLE1 PRKAB2 PRKRA PSMA4 PTCD1 PTPN1 PTPN9 PUS10 PYCR3 RAB29 RAB4B RAD23B RBM39 RDH11 REEP6 REL RFC5 RINT1 RNF4 RPLP1 SAP18 SCN3B SDC4 SDCBP SEPTIN5 SERPINE1 SF3B4 SGTA SLC14A1 SLC16A10 SLC16A3 SLC25A42 SLC30A8 SLC50A1 SLC51B SLF2 SLPI SLU7 SMARCD1 SMG9 SNW1 SNX11 SOD2 SORBS3 SPG21 SPTSSA SQLE STAU1 STK16 STOML2 SUDS3 TARBP2 TCAF1 TCF4 TEAD4 TEPSIN TFIP11 THAP7 TIMM23 TLCD1 TLE5 TMEM14B TMEM258 TMEM86B TMX2 TNIP1 TRAF1 TRAF2 TRIB2 TRIM27 TRIM29 TRPM1 TSEN54 TSG101 TSPO2 TTC12 TTC7B UBE2D4 UBE2I UBE2V1 UBL4A UBQLN1 UBQLN2 UBR2 USHBP1 USP10 USP20 USP25 VCL VIM VPS37C VPS52 VSIR YIPF6 ZFHX3 ZG16 ZNF618 ZNF655 ZRANB1

Column: 41587_2022_1475_MOESM10_ESM.xlsx-8I_-_Critical_illness_neighborh-Unnamed_1
Genes (147): ABI1 ABI2 AIRIM AMOTL2 ANKRD11 ATG5 BBS4 BFSP1 BICD2 BLOC1S2 BORCS6 CBY2 CCDC102B CCDC13 CCDC136 CCDC197 CCDC33 CCDC88B CCHCR1 CCNC CDC37 CDR2 CDR2L CDSN CEP55 CEP57 CEP63 CFAP53 CIMIP4 CLK3 COG6 CRACR2A CTAG1A CTAG1B CYSRT1 DEUP1 DISC1 DMAP1 DRC4 DTNB DYDC1 EFHC2 EHHADH EXOC4 EXOC7 EXOC8 FBXO17 FHL3 FSD2 GNG13 GOLGA2 GOLGA6L9 HAUS1 HAUS8 HNRNPK HOMEZ HOOK2 HSBP1 HSF2BP IKZF3 ING5 KHDRBS2 KHDRBS3 KIAA0753 KIFC3 KRT15 KRT16 KRT18 KRT19 KRT24 KRT27 KRT31 KRT34 KRT35 KRT36 KRT40 KRT75 KRTAP6-3 LENG1 LHX8 LZTFL1 MCRS1 MED4 MID2 MTUS2 NFKBID NME7 NTAQ1 NUP54 NUP62 OAS1 OIP5 PCM1 PFDN6 PIBF1 PICK1 PLEKHA7 POU6F2 PPP1R13B PRDM5 PRDM6 PROSER3 PSMA1 RABGEF1 RBM17 RCOR3 RINT1 RUFY1 RUSC1 SAMD11 SAT1 SDCBP SMARCE1 SORBS3 SPG21 STMN2 STX11 SYCE1 SYCE1L TEKT1 TEX9 TFIP11 TP53BP2 TPM1 TPM3 TRAF1 TRAF2 TRIM27 TRIM54 TRIM68 TRIML2 TSGA10 TSHZ3 TXLNA TXLNB TYK2 USHBP1 VPS52 VPS9D1 WASHC3 ZBTB16 ZGPAT ZNF620 ZNF629 ZNF655 ZNF774 ZWINT

Column: 41587_2022_1475_MOESM3_ESM.xlsx-1B_-_HuSCI-Unnamed_2; 41587_2022_1475_MOESM6_ESM.xlsx-4A_-_Tissue_specificity-Unnamed_2
Caption: by yeast two hybrid (Y2H), we used two complementary assay versions (Extended Data Fig. **1**)  List of interactions identified in this study. a, Total list of viral proteins used in both Y2H screens. Annotations are given for the putative function of individual proteins, as well as amino acid sequences for each Y2H screen. b, Total list of interactions between viral and host proteins in HuSCI. The screen in which the interaction was found (HuSCIHIS3 and/or HuSCIGFP) is specified, as well as interactions also found by the four AP-MS studies and the three BioID studies. Host proteins found by any of the other association studies via different viral proteins are also indicated. c, Total list of PPIs among viral proteins (IntraSCI) identified by Y2HGFP. The overlap with a previous intraviral PPI study is also indicated7
Genes (168): ABHD16A ACOT11 ADARB1 AHNAK AKAP9 AMOT ANKRD36B ARAP3 ARL6IP1 ARPC3 ARRDC3 ASB12 ASZ1 BAG4 BYSL C19orf18 C1QTNF6 C22orf42 CARD9 CATSPER2 CCDC57 CCNDBP1 CD27 CD40 CDC37 CEP250 CEP57L1 CHCHD3 CLTCL1 COG3 COG6 CPSF7 CREB3L1 DAAM2 DDIT4L DHX8 EHHADH EIF2AK2 ELOA EXOC6 F13A1 FFAR2 FKBP7 FXR1 FXR2 G3BP1 G3BP2 GBE1 GOLGA2 GOLGA6L9 HAVCR2 HOMEZ IKBKG IKZF3 IL27RA KALRN KLC1 KLC2 KLC4 KLHL20 KLHL28 KRT13 KRT27 KRT31 KRT32 KRT39 KRT80 KRTAP4-12 LAP3 LBX1 LCN15 LMX1A LY6E LYAR LYPD5 MAD1L1 MARS1 MBNL1 MEI4 MFF MIF4GD MKRN2 MKRN3 MORF4L1 MORF4L2 MTUS2 NDUFB7 NKRF NOTO NPIPB5 NTAQ1 NUTM1 OR1D5 PABPC3 PARVG PAX7 PBXIP1 PCDHB1 PNMA1 POLM PPARA PPFIBP1 PPP4R3A PRB3 PRKRA PROP1 PRPH PYGM PYGO2 RAB3IL1 RAB3IP RAD23B RASSF10 REEP6 REL RGP1 RINT1 SACM1L SERPINB9 SERTAD1 SESTD1 SF3B4 SGTA SLC10A1 SLC25A2 SLC51B SNAP25 SNF8 SP100 SPAG5 SPART SSX2IP SYCE1 TARBP2 TBXA2R TCF4 TEKT4 TEPSIN TERF1 THAP9 TMED10 TMEM14B TMEM258 TMEM45A TRAF2 TRIM2 TRIM27 TRIM3 TRIM32 TRIM50 TRIM54 TRIML2 TSPAN8 TTC23 TTC23L UBQLN1 UBQLN2 UGGT2 USO1 USP25 USP9X VBP1 VEGFB VIM VPS52 ZNF19 ZNF572 ZRANB1

Column: 41587_2022_1475_MOESM3_ESM.xlsx-1B_-_HuSCI-Unnamed_3; 41587_2022_1475_MOESM6_ESM.xlsx-4A_-_Tissue_specificity-Unnamed_1
Genes (167): ABHD16A ACOT11 ADARB1 AHNAK AKAP9 AMOT ANKRD36B ARAP3 ARL6IP1 ARPC3 ARRDC3 ASB12 ASZ1 BAG4 BYSL C19orf18 C1QTNF6 C22orf42 CARD9 CATSPER2 CCDC57 CCNDBP1 CD27 CD40 CDC37 CEP250 CEP57L1 CHCHD3 CLTCL1 COG3 COG6 CPSF7 CREB3L1 DAAM2 DDIT4L DHX8 EHHADH EIF2AK2 ELOA EXOC6 F13A1 FFAR2 FKBP7 FXR1 FXR2 G3BP1 G3BP2 GBE1 GOLGA2 GOLGA6L9 HAVCR2 IKBKG IKZF3 IL27RA KALRN KLC1 KLC2 KLC4 KLHL20 KLHL28 KRT13 KRT27 KRT31 KRT32 KRT39 KRT80 KRTAP4-12 LAP3 LBX1 LCN15 LMX1A LY6E LYAR LYPD5 MAD1L1 MARS1 MBNL1 MEI4 MFF MIF4GD MKRN2 MKRN3 MORF4L1 MORF4L2 MTUS2 NDUFB7 NKRF NOTO NPIPB5 NTAQ1 NUTM1 OR1D5 PABPC3 PARVG PAX7 PBXIP1 PCDHB1 PNMA1 POLM PPARA PPFIBP1 PPP4R3A PRB3 PRKRA PROP1 PRPH PYGM PYGO2 RAB3IL1 RAB3IP RAD23B RASSF10 REEP6 REL RGP1 RINT1 SACM1L SERPINB9 SERTAD1 SESTD1 SF3B4 SGTA SLC10A1 SLC25A2 SLC51B SNAP25 SNF8 SP100 SPAG5 SPART SSX2IP SYCE1 TARBP2 TBXA2R TCF4 TEKT4 TEPSIN TERF1 THAP9 TMED10 TMEM14B TMEM258 TMEM45A TRAF2 TRIM2 TRIM27 TRIM3 TRIM32 TRIM50 TRIM54 TRIML2 TSPAN8 TTC23 TTC23L UBQLN1 UBQLN2 UGGT2 USO1 USP25 USP9X VBP1 VEGFB VIM VPS52 ZNF19 ZNF572 ZRANB1

Column: 41587_2022_1475_MOESM4_ESM.xlsx-2_-_Binary_CoV1-human-Unnamed_2
Caption: We used a multiassay screening and evaluation framework to generate a high-quality virus–host contactome map**2**  Supplementary Table 2. A curated list of previously identified binary interactions between SARS-CoV-1 and human proteins and identified orthologous SARS-CoV-2-human pairs (HuSCIORTH). The information provided includes the publication in which the interaction was reported. The columns ‘autoactivator’, ‘no growth’ and ‘no human clone’ indicate whether the interaction was examined
Genes (75): ABHD17A ADISSP ALB ARL4D ATF5 BAG6 BAP1 BRF1 BTF3 BZW2 CAMLG CAV1 CCHCR1 CHEK2 CHMP2B DCTN2 DDAH2 DDX1 DDX5 DEDD2 EEF1A1 EIF3F EIF4B ENO1 FAHD1 FKBP1A HNRNPA1 HOXC6 ISLR LAS1L LCP1 MACROH2A2 MARK2 MARK3 MIF4GD MKRN2 MKRN3 MNAT1 MT-CO2 MT-ND4L N4BP2L2 NAE1 NCOA5 NDUFA10 NMB NOMO3 NPHP3 OCIAD2 PFDN5 PLEKHO1 POLR2B PPIA PPIG PPIH PSMA2 RCAN3 RNF128 RPS17 RPS20 RSRP1 RYBP SERPING1 SGTA SLC46A3 SMOC1 SNAP47 TBCB TERF1 TPSAB1 TPSB2 UBE2I VKORC1 XPA YWHAE ZNF410

Column: 41587_2022_1475_MOESM12_ESM.xlsx-10A_-_Raw_Ct_values_rep_assay-Unnamed_1; 41587_2022_1475_MOESM17_ESM.xlsx-15_-_CRISPR_plasmids-Supplementary_Table_15_CRISPR_Cas_9_plasmids_used_to_make_KO_cell_lines_and_primer_sequences_for_verification_of_KO; 41587_2022_1475_MOESM17_ESM.xlsx-15_-_CRISPR_plasmids-Unnamed_4
Caption: n for each test are shown in Extended Data Fig. 4 and Supplementary Table **10**  Quantification of viral replication in A549-ACE2 cells in the presence and absence of CRISPR-Cas9-mediated KOs of selected host interactors. a, Raw Ct values (qPCR) for viral replication in A549-ACE2 cells. b, Fold change (ORF1ab / GAPDH) relative to wild-type (WT) cells. c, Summary statistics for viral replication assay (Extended Data Fig. 4d). d, Raw luminescence values (Cell Titer Glo) for the KO cell viability assay. e, Analysis of KO cell viability data. f, Summary statistics for cell viability assay
Genes (8): EIF2AK2 G3BP1 G3BP2 IKBKG KLC1 REL TRAF2 USP25

Column: 41587_2022_1475_MOESM5_ESM.xlsx-3A_-_vhLit-BM-Unnamed_3
Caption: 164 pair configurations for 40 interaction pairs, and negative control sets hsRRS-v2 (n = 2**3**)  Orthogonal N2H assay validation of HuSCI and IntraSCI along with positive (hsPRS-v2 and vhLit-BM) and negative (hsRRS-v2 and vhRRS) benchmarking sets. a, List of PPIs in virus–host literature binary multiple reference set (vhLit-BM). The number of methods by which the interaction was identified is indicated. b, List of protein pairs in virus–host Random Reference Set (vhRRS). c, Luminescence values for orthogonal N2H validation of HuSCI (HuSCIHIS3 and HuSCIGFP) and IntraSCI, as well as positive (hsPRS-v2 and vhLit-BM) and negative (hsRRS-v2 and vhRRS) benchmarking sets. d, Number of hits above threshold (1%vhRRS) and total number of pair configurations tested. e, P value (two-tailed hypergeometric test) calculated for all possible network pairs of validation
Genes (48): ACE2 ATF5 ATP6V1G1 BAG6 BCL2L1 BTF3 CAMLG CAV1 CHEK2 CHMP2B DCTN2 DDAH2 EEF1A1 EIF3F EZR FKBP1A GSK3A GSK3B HGS HNRNPA1 ISG15 LAS1L MARK3 MIF4GD MKRN2 MKRN3 NDUFA10 NOMO3 PALS1 PFDN5 PPIA PPIG PPIH PRKRA PSMA2 RCAN3 RPS20 RYBP SDCBP SERPING1 SGTA SNAP47 TERF1 TMPRSS11E TMPRSS2 TPSAB1 UBE2I VKORC1

Column: 41587_2022_1475_MOESM5_ESM.xlsx-3B_-_vhRRS-Unnamed_3
Genes (112): ABCF3 ACVR1 ARHGEF15 ARL6IP6 ARMC1 ATAD2 ATP5PO BEST1 BMP5 BTC BYSL CA2 CANX CD151 CD34 CD81 CENPA CLPTM1 CRIPT CSGALNACT2 CTCF CWF19L1 CXCL11 DBN1 DCTN6 DEFA1 DLX4 EMD ETF1 FAS FKBP3 GALK1 GCG GINS3 GMPPA GP1BA GPD2 GPR18 GRIK2 H1-2 HCLS1 HLA-DMB HNRNPLL HPCAL4 INPP1 ITPA ITPK1 KHDC4 KLHL6 LAMP2 LMBR1L LSM3 LUM MAOB MCCC1 MCM2 MCMBP MIIP MNAT1 MOBP MRPS25 MUC7 NAT2 NDFIP1 NDP NFIB NKX2-5 NONO NPDC1 NUDT4 NUP62CL OSM PBX2 PDE9A PDGFRA PDHB PGAP2 PHF21B PMCH PPIL3 PRRC2B PSEN2 PSMD5 RAB3B RAB3IP RBM3 RCC1 RGR RTL10 RXRB SALL2 SCARB1 SEMA4G SERPINB3 SF3A1 SLC22A15 SLC25A6 SLC35G2 SLC39A14 SLC6A1 SNX21 STAC3 STK25 TIRAP TM4SF4 TSTD2 UBE2G2 UBLCP1 VEGFD VILL WDR41 ZNF213

Column: 41587_2022_1475_MOESM5_ESM.xlsx-3C_-_Raw_data_N2H-Unnamed_3
Genes (267): ABHD16A ACE2 ACOT11 ACVR1 ADARB1 AKAP9 AKT1 AMOT ANKRD36B APOD ARAP3 ARF1 ARL6IP1 ARPC3 ARSA ASB12 ASS1 ASZ1 ATF3 ATF5 ATP5PO ATP6V1G1 BAD BAG4 BAG6 BAK1 BCL2L1 BDNF BMP5 BTC BTF3 BYSL C19orf18 CA2 CAMLG CANX CARD9 CASP2 CAV1 CBLB CCNDBP1 CD151 CD27 CD34 CD40 CD81 CDK2 CEBPG CENPA CGA CHEK2 CHMP2B CKB CLPTM1 CNN1 COG3 COG6 COPB1 CREB3L1 DAAM2 DCTN2 DDIT3 DEFA1 DHX8 DLX4 DR1 DUT EEF1A1 EHHADH EIF2AK2 EIF3F EMD ERBB3 ETF1 EXOC6 EZR F13A1 FABP4 FABP7 FANCA FAS FEN1 FFAR2 FKBP1A FKBP3 FKBP7 FXR1 FXR2 G3BP1 G3BP2 GADD45A GALK1 GCDH GOLGA2 GOLGA6L9 GP1BA GPD2 GPR18 GRB2 GRIK2 GSK3A GTF2F1 H1-2 HAVCR2 HBA2 HCLS1 HDAC1 HIF1A HLA-DMB HNRNPA1 HOMEZ IFIT1 IGF2 IKZF3 IL27RA INPP1 ITPA ITPK1 JUNB KALRN KLC1 KLC2 KLC4 KLHL20 KRT27 KRT31 KRT39 KRT80 LAMP2 LAP3 LAS1L LBX1 LCP2 LMNA LSM3 LUM LY6E LYAR LYPD5 MAD2L1 MAFG MAOB MARK3 MCM2 MEI4 MFF MIF4GD MNAT1 MOBP MORF4L1 MORF4L2 MTUS2 NAT2 NCBP1 NDP NDUFA10 NDUFB7 NF2 NFIB NKX2-5 NONO NOTO NR3C1 NUDT2 NUTM1 OR1D5 ORC2 OSM PALS1 PARVG PBX2 PCDHB1 PDE4D PDE9A PDGFRA PDHB PEX14 PEX19 PFDN5 PMCH PNMA1 PPARA PPFIBP1 PPIA PPIG PPIH PPP3CA PPP4R3A PPP6C PRB3 PRKRA PROP1 PROS1 PRSS57 PSMA2 PSMD12 PSMD4 PSMD5 PYGM RAB3B RAB3IL1 RAB3IP RAC1 RAD23B RBM3 RCAN3 RCC1 REEP6 REL RFX3 RGR RHOA RHOC RINT1 RIPK2 RXRB RYBP SCARB1 SDCBP SERPINB3 SERPING1 SERTAD1 SESTD1 SGTA SH2D3A SH2D3C SHMT2 SKP1 SLC25A6 SLC51B SLC6A1 SMAD1 SMAD4 SNAP47 SNF8 SP100 SPECC1 SYCE1 TARBP2 TBXA2R TEKT4 TEPSIN TERF1 THAP9 TMEM14B TMEM258 TMEM45A TMPRSS11E TMPRSS2 TP53 TRIM2 TRIM27 TRIM32 TSPAN8 TTC23 TTC23L UBE2I UBQLN2 UGGT2 USO1 USP25 VBP1 VEGFB VEGFD VIM VKORC1 XIAP

Column: 41587_2022_1475_MOESM5_ESM.xlsx-3C_-_Raw_data_N2H-Unnamed_5
Genes (283): ABCF3 ABHD16A ACE2 ACOT11 ADARB1 AKAP9 ANKRD36B ARAP3 ARFIP2 ARHGAP1 ARHGEF15 ARL6IP6 ARMC1 ARPC3 ASB12 ASZ1 ATAD2 ATF5 ATP6V1G1 BAG4 BAG6 BATF BCL2L1 BEST1 BOC BTF3 BTRC BYSL C19orf18 C1QTNF6 C22orf42 C3orf38 CAMLG CARD9 CASP3 CASP7 CASP9 CAV1 CCDC57 CCNDBP1 CD27 CD40 CDC37 CEP57L1 CGB5 CHEK2 CHMP2B CKS1B CLEC2D CLTCL1 COG3 COG6 CRADD CREB3L1 CRIPT CSGALNACT2 CTCF CWF19L1 CXCL11 DAAM2 DBN1 DCP1A DCTN2 DCTN6 DDIT3 DHX8 DNAJA1 DRAP1 EEF1A1 EHHADH EIF2AK2 EIF3E EIF3F EXOC6 EZR F13A1 FAAP24 FANCC FANCG FFAR2 FKBP1A FKBP7 FOS FXR1 FXR2 G3BP1 G3BP2 GCG GINS3 GMPPA GOLGA2 GOLGA6L9 GRAP2 GRB2 GSK3A GTF2F2 HAVCR2 HBB HBZ HGS HNRNPA1 HNRNPLL HOMEZ HPCAL4 HSP90AA1 IGFBP4 IKZF3 IL27RA KHDC4 KLC1 KLC2 KLHL20 KLHL6 KRT27 KRT31 KRT32 KRT39 KRT80 L3MBTL2 LAP3 LAS1L LAT LBX1 LMBR1L LMNB1 LSM2 LSM3 LY6E LYAR LYPD5 MAD1L1 MARK3 MCCC1 MCM10 MCM3 MCM5 MCMBP MEI4 MFF MIF4GD MIIP MKRN2 MKRN3 MORF4L1 MORF4L2 MRPS25 MTUS2 MUC7 NCBP2 NCK1 NDFIP1 NDUFA10 NDUFB7 NECTIN2 NFE2L1 NOD1 NOTO NPC2 NPDC1 NQO2 NRG1 NTF4 NUDT4 NUP62CL NUTM1 OR1D5 ORC4 PALS1 PARVG PCDHB1 PCNA PDPK1 PEX11B PEX16 PEX19 PEX3 PFDN5 PGAP2 PHF21B PLXNA4 PNMA1 PPARA PPFIBP1 PPIA PPIG PPIH PPIL3 PPP3R1 PPP4R3A PRB3 PRKRA PROP1 PRRC2B PRSS57 PSEN2 PSMA2 PTPRS RAB3IL1 RAB3IP RACK1 RAD23A RAD23B RAN RB1 RCAN3 REEP6 REL REM2 RGP1 RIC3 RINT1 RTL10 RYBP SALL2 SDCBP SEMA4G SERPING1 SERTAD1 SESTD1 SF3A1 SF3B4 SGTA SH2D3A SKP2 SLC22A15 SLC35G2 SLC39A14 SLC51B SMAD4 SNAP47 SNF8 SNX21 SP100 SPART SPECC1 SSX2IP STAC3 STK25 STX5 SYCE1 TBXA2R TEKT4 TEPSIN TERF1 TIRAP TM4SF4 TMEM14B TMEM258 TMEM45A TMPRSS11E TMPRSS2 TP53 TRAF2 TRIM2 TRIM27 TRIM32 TRIM50 TRIML2 TSPAN8 TSTD2 TTC23 TTC23L UBE2G2 UBE2I UBLCP1 UBQLN2 UGGT2 USO1 USP25 VAV1 VBP1 VEGFB VILL VKORC1 WDR41 WDR62 ZBTB16 ZBTB25 ZC3HC1 ZCCHC9 ZNF213 ZNF350 ZNF688

Column: 41587_2022_1475_MOESM6_ESM.xlsx-4A_-_Tissue_specificity-Unnamed_13
Caption: gray, HPA21; blue, AP-MS datasets from Gordon et al.12,13, Stukalov et al.9, Li et al.1**4**  Tissue specificity and organotropism. a, Tissue specificity and organotropism across SARS-CoV-2 infected tissues of HPA, HuSCI, SARS-CoV-2 co-complex and BioID datasets (Gordon et al.14,15, Stukalov et al.10, Li et al.16, Nabeel-Shah et al.17, Laurent et al.18, St-Germain et al.19 and Samavarchi-Tehrani et al.20). b, Summary statistics for tissue specificity of datasets in panel a, relative to HPA (Extended Data Fig. 2b). c, Organotropism analysis across SARS-CoV-2 infected tissues of datasets in panel a. The percentage of genes within a certain dataset with specific organotropism (‘tissue-specific’ expression in tissues grouped into organ systems) is shown (Extended Data Fig. 2c). d, Summary statistics of organotropism analysis for datasets in panel a, relative to HPA
Genes (381): AAR2 AASS AATF ABCC1 ACAD9 ACADM ACSL3 ADAM9 ADAMTS1 AFG2B AGPS AKAP8 AKAP8L AKAP9 ALG11 ALG5 ALG8 ANO6 AP2A2 AP2M1 AP3B1 ARF6 ARL6IP6 ATE1 ATP13A3 ATP1B1 ATP5MG ATP6AP1 ATP6V1A BAG5 BCKDK BCS1L BRD2 BRD4 BZW2 C1orf50 CCDC22 CCDC86 CCDC93 CDK5RAP2 CENPF CEP112 CEP128 CEP135 CEP250 CEP350 CEP43 CEP55 CEP68 CEP85L CHMP2A CHPF CHPF2 CISD3 CIT CLCC1 CLIP4 CNTRL COL6A1 COLGALT1 COMMD1 COMMD10 COMMD3 COMMD5 COMMD6 COMMD8 COMMD9 COMT COQ8B CPSF3 CRTC3 CSDE1 CSNK2A2 CSNK2B CUL2 CWC27 CYB5B CYB5R3 DCAF7 DCAKD DCTPP1 DDX10 DDX21 DNA2 DNAJC11 DNAJC19 DNMT1 DOCK6 DPH5 DPY19L1 ECSIT EDEM3 EIF4E2 EIF4H ELOB ELOC EMC1 ERC1 ERGIC1 ERLEC1 ERMP1 ERO1B ERP44 ETFA EXOSC2 EXOSC3 EXOSC5 EXOSC8 F2RL1 FAM162A FAM8A1 FAR2 FASTKD5 FBLN5 FBN1 FBN2 FBXL12 FKBP10 FKBP15 FKBP7 FOXRED2 FYCO1 G3BP1 G3BP2 GCC1 GCC2 GDF15 GFER GGCX GGH GHITM GIGYF2 GLA GNB1 GNG5 GOLGA2 GOLGA3 GOLGA7 GOLGB1 GORASP1 GPAA1 GPX1 GRIPAP1 GRPEL1 GTF2F2 HDAC2 HEATR3 HECTD1 HERC2 HMOX1 HOOK1 HS2ST1 HS6ST2 HSBP1 HYOU1 IBTK IDE IL17RA IMPDH2 INHBE INTS2 INTS4 INTS7 ITGB1 JAKMIP1 JRK KANK2 LAP3 LARP1 LARP4B LARP7 LMAN2 LOX LRCH2 LRCH3 LRRC41 MAP7D1 MARK1 MARK2 MARK3 MAT2B MDN1 MEPCE MFGE8 MIB1 MIPOL1 MKRN2 MOGS MOV10 MPHOSPH10 MRPS2 MRPS25 MRPS27 MRPS5 MTARC1 MTCH1 MYCBP2 NARS2 NAT14 NDFIP2 NDUFAF1 NDUFAF2 NDUFB9 NEK9 NGDN NGLY1 NHERF1 NIN NINL NLRX1 NOL10 NPC2 NPTX1 NSD2 NUP210 NUP214 NUP54 NUP58 NUP62 NUP88 NUP98 NUTF2 OFD1 OS9 PABPC1 PABPC4 PCNT PCSK6 PDE4DIP PDZD11 PEX1 PHLDB2 PIGO PIGS PITRM1 PKP2 PLAT PLD3 PLEKHA5 PLEKHF2 PLOD2 PMPCA PMPCB POFUT1 POGLUT2 POGLUT3 POLA1 POLA2 POR PPFIBP1 PPIL3 PPT1 PRIM1 PRIM2 PRKACA PRKAR2A PRKAR2B PSMD8 PTBP2 PTGES2 PTPN13 PUSL1 PVR QSOX2 RAB10 RAB14 RAB18 RAB1A RAB2A RAB5C RAB7A RAB8A RAE1 RALA RALGAPA1 RALGAPB RAP1GDS1 RBM28 RBM41 RBX1 RDX REEP5 REEP6 RETREG3 RHOA RIPK1 RNF41 RNPC3 RPL36 RRP9 RTN4 SAAL1 SAV1 SBNO1 SCAP SCARB1 SCCPDH SDF2 SELENOS SEMA4F SEPSECS SIGMAR1 SIK3 SIL1 SIRT5 SLC25A21 SLC27A2 SLC30A6 SLC30A7 SLC30A9 SLC44A2 SLU7 SMOC1 SNIP1 SNRNP48 SPART SRP19 SRP54 SRP72 SSX2IP STC2 STK3 STK4 STOM STOML2 STXBP4 SUN2 TAPT1 TARS2 TBCA TBK1 TBKBP1 TCF12 THTPA TIMM10 TIMM10B TIMM29 TIMM8B TIMM9 TLE1 TLE3 TLE5 TM2D3 TMED5 TMEM39B TMEM97 TOMM70 TOR1A TOR1AIP1 TRIM3 TRIM32 TRIM59 TRMT1 TSLIG3A TUBGCP2 TUBGCP3 TYSND1 UBAP2 UBAP2L UBE3A UBXN8 UGGT2 UPF1 USP13 USP25 USP54 VPS11 VPS26C VPS35L VPS39 WASHC4 WFS1 WRAP73 YIF1A ZC3H18 ZC3H7A ZDHHC5 ZMYM1 ZNF318 ZNF503 ZYG11B

Column: 41587_2022_1475_MOESM6_ESM.xlsx-4A_-_Tissue_specificity-Unnamed_14
Genes (383): AAR2 AASS AATF ABCC1 ACAD9 ACADM ACSL3 ADAM9 ADAMTS1 AFG2B AGPS AKAP8 AKAP8L AKAP9 ALG11 ALG5 ALG8 ANO6 AP2A2 AP2M1 AP3B1 ARF6 ARL6IP6 ATE1 ATP13A3 ATP1B1 ATP5MG ATP6AP1 ATP6V1A BAG5 BCKDK BCS1L BRD2 BRD4 BZW2 C1orf50 CCDC22 CCDC86 CCDC93 CDK5RAP2 CENPF CEP112 CEP128 CEP135 CEP250 CEP350 CEP43 CEP55 CEP68 CEP85L CHMP2A CHPF CHPF2 CISD3 CIT CLCC1 CLIP4 CNTRL COL6A1 COLGALT1 COMMD1 COMMD10 COMMD3 COMMD5 COMMD6 COMMD8 COMMD9 COMT COQ8B CPSF3 CRTC3 CSDE1 CSNK2A2 CSNK2B CUL2 CWC27 CYB5B CYB5R3 DCAF7 DCAKD DCTPP1 DDX10 DDX21 DNA2 DNAJC11 DNAJC19 DNMT1 DOCK6 DPH5 DPY19L1 ECSIT EDEM3 EIF4E2 EIF4H ELOB ELOC EMC1 ERC1 ERGIC1 ERLEC1 ERMP1 ERO1B ERP44 ETFA EXOSC2 EXOSC3 EXOSC5 EXOSC8 F2RL1 FAM162A FAM8A1 FAR2 FASTKD5 FBLN5 FBN1 FBN2 FBXL12 FKBP10 FKBP15 FKBP7 FOXRED2 FYCO1 G3BP1 G3BP2 GCC1 GCC2 GDF15 GFER GGCX GGH GHITM GIGYF2 GLA GNB1 GNG5 GOLGA2 GOLGA3 GOLGA7 GOLGB1 GORASP1 GPAA1 GPX1 GRIPAP1 GRPEL1 GTF2F2 HDAC2 HEATR3 HECTD1 HERC2 HMOX1 HOOK1 HS2ST1 HS6ST2 HSBP1 HYOU1 IBTK IDE IL17RA IMPDH2 INHBE INTS2 INTS4 INTS7 ITGB1 JAKMIP1 JRK KANK2 LAP3 LARP1 LARP4B LARP7 LMAN2 LOX LRCH2 LRCH3 LRRC41 MAP7D1 MARK1 MARK2 MARK3 MAT2B MDN1 MEPCE MFGE8 MIB1 MIPOL1 MKRN2 MOGS MOV10 MPHOSPH10 MRPS2 MRPS25 MRPS27 MRPS5 MTARC1 MTCH1 MYCBP2 NARS2 NAT14 NDFIP2 NDUFAF1 NDUFAF2 NDUFB9 NEK9 NEU1 NGDN NGLY1 NHERF1 NIN NINL NLRX1 NOL10 NPC2 NPTX1 NSD2 NUP210 NUP214 NUP54 NUP58 NUP62 NUP88 NUP98 NUTF2 OFD1 OS9 PABPC1 PABPC4 PCNT PCSK6 PDE4DIP PDZD11 PEX1 PHLDB2 PIGO PIGS PITRM1 PKP2 PLAT PLD3 PLEKHA5 PLEKHF2 PLOD2 PMPCA PMPCB POFUT1 POGLUT2 POGLUT3 POLA1 POLA2 POR PPFIBP1 PPIL3 PPT1 PRIM1 PRIM2 PRKACA PRKAR2A PRKAR2B PRRC2B PSMD8 PTBP2 PTGES2 PTPN13 PUSL1 PVR QSOX2 RAB10 RAB14 RAB18 RAB1A RAB2A RAB5C RAB7A RAB8A RAE1 RALA RALGAPA1 RALGAPB RAP1GDS1 RBM28 RBM41 RBX1 RDX REEP5 REEP6 RETREG3 RHOA RIPK1 RNF41 RNPC3 RPL36 RRP9 RTN4 SAAL1 SAV1 SBNO1 SCAP SCARB1 SCCPDH SDF2 SELENOS SEMA4F SEPSECS SIGMAR1 SIK3 SIL1 SIRT5 SLC25A21 SLC27A2 SLC30A6 SLC30A7 SLC30A9 SLC44A2 SLU7 SMOC1 SNIP1 SNRNP48 SPART SRP19 SRP54 SRP72 SSX2IP STC2 STK3 STK4 STOM STOML2 STXBP4 SUN2 TAPT1 TARS2 TBCA TBK1 TBKBP1 TCF12 THTPA TIMM10 TIMM10B TIMM29 TIMM8B TIMM9 TLE1 TLE3 TLE5 TM2D3 TMED5 TMEM39B TMEM97 TOMM70 TOR1A TOR1AIP1 TRIM3 TRIM32 TRIM59 TRMT1 TSLIG3A TUBGCP2 TUBGCP3 TYSND1 UBAP2 UBAP2L UBE3A UBXN8 UGGT2 UPF1 USP13 USP25 USP54 VPS11 VPS26C VPS35L VPS39 WASHC4 WFS1 WRAP73 YIF1A ZC3H18 ZC3H7A ZDHHC5 ZMYM1 ZNF318 ZNF503 ZYG11B

Column: 41587_2022_1475_MOESM6_ESM.xlsx-4A_-_Tissue_specificity-Unnamed_19
Genes (868): ABCB10 ABCB8 ABCC10 ABHD16A ABHD5 ACADS ACADSB ACAT1 ACO1 ACP2 ACSF2 ACVR1 ACVR1B ACVR2A ADAM17 ADAM9 ADCY6 ADCY9 ADGRA3 ADGRE5 ADGRG1 ADGRG6 ADIPOR1 ADPGK AGMAT AGPAT3 AHCYL1 AK4 AKR1A1 AKR1B1 AKR7A2 ALDH1A2 ALDH5A1 ALG11 ALG13 ALG14 ALG5 ALG6 ALG8 AMIGO2 ANGPT4 ANO6 ANXA5 ANXA6 APOB APOOL AREG ARFGEF1 ARFGEF2 ARFIP1 ARSL ATE1 ATG9A ATL2 ATM ATP11C ATP12A ATP13A1 ATP13A3 ATP2A3 ATP2B4 ATP5F1B ATP5F1D ATP5F1E ATP5PB ATP5PD ATP6AP1 ATP6V0A2 ATP6V1B1 ATP7B ATP8B1 ATP8B2 ATR AXL B2M B3GALT6 B3GAT3 B4GALT7 B4GAT1 BAG5 BAMBI BCAM BCAP31 BET1 BLVRA BMERB1 BMPR1A BMPR1B BMPR2 BNIP3L BRI3BP BROX BSCL2 BTAF1 C15orf61 C1QL1 C1orf159 C2CD2 C5 C5orf15 C6orf120 CA12 CAAP1 CACNG6 CALML5 CALU CANT1 CAP1 CAV1 CAV2 CAVIN1 CAVIN2 CBR1 CD38 CD44 CD70 CD81 CD99 CD99L2 CDC50B CDH16 CDH17 CDK5RAP3 CELSR2 CEMIP2 CEP170B CERS2 CHPT1 CHST14 CKAP4 CLCC1 CLCN7 CLDN1 CLDN12 CLIP1 CLTRN CLU CMIP CNDP2 CNNM3 CNTNAP3 CNTNAP3B COG1 COG2 COG3 COG7 COMT COPG2 COQ8B COTL1 CPD CRIM1 CS CSDE1 CSGALNACT1 CTDNEP1 CTNNA1 CTNNA2 CTSB CUX1 CXCL5 CYB5A CYBRD1 CYP1B1 CYP2S1 CYP4F8 CYRIB DAD1 DAGLB DCBLD2 DDR1 DDT DEGS1 DENND11 DERL3 DGLUCY DHCR24 DHRS7 DIS3 DLG1 DLGAP4 DNAJB2 DOCK5 DOCK6 DOLK DPY19L2 DPY19L3 DRAM2 DSC3 DTNB DTYMK DYNC2H1 EBP ECE1 ECI1 EEA1 EEF1A2 EFHD2 EFNB1 EGFL7 EIF2A ELF3 ELMO2 ELOVL5 ELOVL6 ELOVL7 EMC10 EMC2 EMC3 EMC4 EMC8 ENDOD1 ENTPD4 ENTPD6 EPCAM EPHA2 EPHB2 EPHB3 ERBB2 ERGIC2 ERMP1 EVA1C EXOG EXT1 EXTL2 EXTL3 EZR FADS2 FAM20B FAM20C FAM234A FAM8A1 FANCD2 FANCG FANCI FAS FASTKD1 FBXO46 FGA FGB FGFR1 FH FITM2 FKBP1A FKBP3 FKBP8 FKRP FLRT3 FOCAD FPGS FSCN1 FURIN FUT8 FXYD2 G3BP1 G3BP2 GABARAPL2 GAL3ST1 GALNT1 GALNT10 GALNT12 GBF1 GCLC GCNT3 GGH GGT1 GINM1 GJA1 GLCE GLO1 GNA13 GNAQ GOLGA5 GOLGA7 GOLGB1 GOLIM4 GOLM1 GOLM2 GORASP2 GOSR1 GOSR2 GPAA1 GPAT4 GPD2 GPHRA GPI GPR37 GPR39 GPX8 GSK3A GTF2F2 GUF1 GUSB HACD2 HARS2 HAUS6 HAX1 HERC1 HFE HIGD2A HINT1 HLA-A HLA-C HLA-DMB HLA-E HLA-G HMGCR HMGCS2 HMOX2 HOOK2 HOOK3 HPCAL1 HSPA13 HSPA1A HSPA5 HSPA9 HTATIP2 IDH1 IFITM1 IFNGR1 IGF2R IGFBP3 IGFBP4 IL10RB IL13RA1 IL31RA IL6ST INTS1 INTS12 INTS2 INTS4 INTS5 INTS8 IPO11 IPO13 IRAK1 ITCH ITGA3 ITGA6 ITM2B ITM2C ITPRIPL2 JAK2 KDELR1 KIAA0319 KIAA0930 KLHDC2 KYNU L2HGDH LAPTM4A LCLAT1 LDAF1 LDAH LDLR LEMD3 LETMD1 LGALS3 LGR4 LMAN1 LMAN2 LMAN2L LMBRD2 LMCD1 LPAR1 LPCAT3 LPCAT4 LRBA LRFN1 LRFN4 LRIG3 LRP10 LRP11 LRP12 LRP8 LRRC47 LRRC8A LRRC8D LRRN2 LSR LSS LTBP1 LTBR LTN1 MACO1 MAIP1 MALL MAN1B1 MAN2A1 MAPRE1 MARCHF1 MAVS MCFD2 MCM3AP MDH1 MDN1 MEAK7 MED24 MET METTL16 MFAP3L MFSD8 MGLL MGRN1 MGST1 MICA MICOS13 MIPEP MMP15 MOB4 MOSPD2 MPZL1 MRC2 MROH1 MSMO1 MSN MTCH1 MTFP1 MTFR1L MTHFD1 MTHFD1L MTPN MTX1 MUC13 MUL1 MYOF MYRF NAA10 NAPA NAPG NARS2 NBR1 NCAPD3 NCAPG2 NCAPH2 NCEH1 NCOA4 NDC1 NDFIP1 NDFIP2 NDRG1 NDUFA10 NDUFA12 NDUFB11 NDUFS2 NDUFS8 NECTIN2 NECTIN3 NEDD1 NEK9 NEMF NEO1 NETO2 NF1 NFE2L2 NIPA1 NLRX1 NME3 NOP53 NOTCH1 NOTCH2 NOTCH3 NPLOC4 NPTX1 NR2C2 NR5A2 NRG1 NRP2 NRSN2 NT5C3A NTS NUBP2 NUBPL NUP188 NUP93 OAT OCIAD2 ODR4 OPA3 OPN3 ORC4 OSMR OSTC P3H4 PACC1 PAQR5 PC PCCA PCCB PCDH9 PCDHA12 PCDHA4 PCDHAC2 PCDHGC3 PCNP PDIA3 PDLIM1 PDPR PDS5A PEG10 PEX10 PEX13 PEX2 PEX6 PFKP PGAP2 PGM1 PHPT1 PI4K2A PIGO PIGS PIGT PIGU PIP4P2 PISD PITRM1 PLAU PLD3 PLEKHG4 PLIN2 PLP2 PLXNA1 PLXND1 PMEPA1 PMM2 PMPCB PNKD PNPLA2 POLD3 POMGNT1 POMT1 PPA1 PPA2 PPIC PRAF2 PRKCSH PRKDC PROCR PROS1 PRPF39 PRPF40A PRPS2 PRXL2A PSAT1 PSEN2 PTDSS2 PTGES PTGR1 PTPA PTPMT1 PTPN11 PTPRA PTPRF PTPRJ PTPRM PTPRS PTRH2 PVR PYCR3 PYROXD2 QSOX1 QSOX2 RAB13 RAB14 RAB1A RAB21 RAB2A RAB31 RAB32 RAB34 RAB3D RAB5A RAB5B RAB7A RAB8A RAB9A RABGAP1L RABL3 RANBP6 RAP1GDS1 RBFOX2 RBFOX3 RBM5 RDH14 REEP5 RELL1 RETREG2 RETREG3 RFT1 RHBDD2 RHBDD3 RHBDF2 RHEB RHOB RIF1 RMND1 RNF130 RNF145 RNF149 RNF19A RNF213 RNF8 RNPEP ROR1 RPL39 RTN4 RUFY2 S1PR3 SAMD8 SARM1 SCAI SCAMP1 SCAMP2 SCAMP3 SCAMP4 SCAP SCARA5 SCARB1 SCCPDH SCFD1 SDF4 SEC61B SEC61G SELENOF SELENOK SELENOS SEMA4B SEMA4C SERPINE1 SERPINE2 SETD2 SGCB SGCD SGCE SGPP1 SGSM3 SHC1 SHTN1 SIGMAR1 SLC12A4 SLC12A6 SLC12A7 SLC15A4 SLC16A4 SLC16A6 SLC18B1 SLC19A2 SLC20A1 SLC22A5 SLC23A2 SLC25A2 SLC25A52 SLC26A2 SLC29A3 SLC2A6 SLC30A1 SLC30A5 SLC33A1 SLC33A2 SLC35A1 SLC35A2 SLC35F5 SLC35F6 SLC37A4 SLC38A2 SLC39A14 SLC45A1 SLC46A1 SLC47A2 SLC4A10 SLC4A2 SLC4A4 SLC61A1 SLC6A15 SLC6A6 SLC75A1 SLC7A6 SLC9A1 SLK SMIM1 SMS SNAP25 SNX1 SNX17 SNX2 SNX27 SORT1 SPAG9 SPG11 SPINT2 SPIRE1 SPNS1 SPTLC2 SQLE SRPRA SRXN1 SSBP1 ST7 ST8SIA4 STAM2 STARD3NL STAT6 STEAP1B STEAP2 STEAP3 STIP1 STK11IP STRA6 STT3A STUB1 STX10 STX12 STX16 STX2 STX4 STX5 STX6 STX7 STXBP3 SULT1A3 SUMF2 SURF4 SYMPK SYNGR3 SYPL1 TAF4 TAMM41 TAX1BP1 TBC1D8 TBCB TBL2 TCIRG1 TCTN3 TGFB1 TGFB2 TGFBI TGFBR1 TGFBR2 TGOLN2 THADA TIMELESS TIMM17A TIMM17B TKFC TLCD1 TLCD4 TM9SF1 TM9SF2 TM9SF3 TM9SF4 TMED10 TMED2 TMED4 TMED7 TMED9 TMEM106C TMEM135 TMEM156 TMEM164 TMEM168 TMEM177 TMEM192 TMEM214 TMEM221 TMEM223 TMEM237 TMEM248 TMEM254 TMEM256 TMEM258 TMEM41A TMEM68 TMEM70 TMEM87A TMPPE TMT1B TMTC4 TMUB1 TMX1 TNFAIP2 TNFRSF10A TNFRSF10B TNFRSF10D TNFRSF1A TNFRSF21 TNFSF15 TNFSF9 TNIP1 TOM1L1 TOMM70 TOR1A TOR1AIP2 TOR1B TPBG TRAPPC5 TREX1 TRIM16 TRIM47 TRIM59 TRIM7 TRPM4 TSKU TSPAN14 TTC27 TTF1 TTI1 TTYH3 TUSC3 TUT1 TVP23C TYW1 UBE2G2 UBE3C UBIAD1 UBL3 UBQLN1 UCHL1 UGCG UGGT2 UNC50 UNC93B1 UPK1B UPK3B USP34 USP8 VAMP2 VAMP3 VAMP4 VAMP7 VEZT VKORC1L1 VMA12 VMA22 VMP1 VPS11 VPS13A VPS16 VPS18 VPS26A VPS39 VPS41 VPS45 VSIR VTI1A WDFY3 WDR72 WDR83OS WFS1 WWP1 WWP2 XPO5 XPOT XXYLT1 YIF1B YIPF4 ZDHHC13 ZDHHC18 ZDHHC20 ZDHHC21 ZDHHC3 ZDHHC5 ZDHHC6 ZDHHC9 ZFPL1 ZMPSTE24 ZNF148 ZNF250 ZNRF3 ZW10
